Paper: PMC13678126
Gene lists read by software from the paper's tables and supplementary files (Rummagene). Names were converted to human gene symbols, whatever the organism studied; row order is not kept.

Column: v1.xml-TABLE_3-Feature; v1.xml-TABLE_4-Feature
Genes (7): NF1 MET ATRX PDGFRA EGFR PTEN TP53
